Paper: PMC12219087
Source: Rummagene, which extracts columns of genes from supplementary tables. Genes are given as human symbols even where the study used another organism, and not in the table's order.

Column: 41598_2025_5582_MOESM1_ESM.docx-0-Genes
Genes (9): ACAN, CCL20, CX3CL1, HMCN2, IL7R, LAD1, LAMP3, PCDH7, TPBG

Column: 41598_2025_5582_MOESM2_ESM.xlsx-uniCox-Supplementary_Table_S1_47_BMIRG_prognostic_genes
Genes (47): ACAN, ADAMTS8, BCAN, BTG2, CALCRL, CCL20, CD69, COL13A1, COL18A1, COL28A1, COL4A3, COL4A4, COL5A1, COL7A1, CX3CL1, ECM1, FBLN5, GPC3, HMCN2, IL7R, ITGA2, ITGA8, ITGB4, LAD1, LAMB3, LAMP3, LOXL2, MMP1, MMP14, MUSK, NELL2, NMUR1, OGN, PCDH7, POSTN, ROBO2, SCARF1, SLIT3, SMOC1, SPARCL1, SPOCK1, SPOCK2, THBS2, TIMP1, TPBG, VCAN, VIP
